Paper: PMC12753429
Gene lists read by software from the paper's tables and supplementary files (Rummagene). Names were converted to human gene symbols, whatever the organism studied; row order is not kept.

Column: fimmu-16-1659065.nxml-Table_1-Gene; fimmu-16-1659065.nxml-Table_2-Gene
Genes (8): CD44, CAV1, CEBPB, LY96, GZMB, CRIP1, TNFRSF1B, IGF1

Column: fimmu-16-1659065.nxml-Table_3-Gene
Genes (7): CAV1, LY96, CD44, GZMB, IGF1, CRIP1, TNFRSF1B
